Gene lists read by software from the paper's tables and supplementary files (Rummagene). Names were converted to human gene symbols, whatever the organism studied; row order is not kept.

Genes (6): ANGPT2, CXCL10, IGF1, IL1RN, SERPINE1, TNF
Column: nutd201443a.nxml--Gene
Caption: lobular inflammation, portal inflammation and/or fibrosis at P<7.0 × 10−4 (false discovery rate <0.05) (**Table 2**)  The adipokines that were correlated with features of NAFLDANGPT2LeptinChemerinIL1RNCXCL10IGF1PAI-1TNF

Paper: PMC4338415
